Paper: PMC10641555
Source: Rummagene, which extracts columns of genes from supplementary tables. Genes are given as human symbols even where the study used another organism, and not in the table's order.

Column: main.nxml--Docking_with_protein
Caption: of stypoldione with the respective 11 hub target genes represented in Fig. 9 and **Table 6**  Docking resultsESR1HSP90AA1CXCL8APPMDM2JAK2KDRLCKGRM5MAPK14KIT
Genes (11): APP CXCL8 ESR1 GRM5 HSP90AA1 JAK2 KDR KIT LCK MAPK14 MDM2
